Paper: PMC7388456
Gene lists read by software from the paper's tables and supplementary files (Rummagene). Names were converted to human gene symbols, whatever the organism studied; row order is not kept.

Column: 40659_2020_Article_299.nxml--GeneSymbol
Caption: subjected to the microarray profiling of the differentially expressed circRNAs. A number of the **1**  The list of differential expressed circRNAs in plasma exosome samples from patients with GD and healthy control subjectsMED1CCNT2-AS1DNAJC11AKNAD1HKR1DDR1MIER2PPWD1DUSP16RP11-351M8.1EZH1IL4RPRKDCSYTL5KIAA0922
Genes (13): AKNAD1 DDR1 MIER2 PPWD1 PRKDC SYTL5 DNAJC11 MED1 ZNF875 EZH1 IL4R TMEM131L DUSP16
